Source: Rummagene, which extracts columns of genes from supplementary tables. Genes are given as human symbols even where the study used another organism, and not in the table's order.

Genes (30): AGO2, APP, ATM, CASP3, CCNB1, CCND1, CHEK1, CREB1, CTNNB1, EEF2, EPRS1, EZH2, FOS, GSK3B, H2AX, HIF1A, HSP90AA1, HSP90AB1, JUN, MDM2, MTOR, NOTCH1, PTEN, RAD51, RHOA, SMAD2, SUMO1, TP53, UBC, VEGFA
Column: main.nxml-Table_1-Upregulated_miRNAs_targets

Genes (30): ASPM, BUB1B, CCNB2, CDC20, CDC6, CDK1, CDKN3, CENPA, CENPE, CENPF, CEP55, DLGAP5, DTL, FBXO5, KIF15, KIF20A, KIF23, KIF2C, KIF4A, MAD2L1, MCM10, NCAPG, NCAPG2, NUF2, PLK4, PRC1, RACGAP1, SMC4, TRIP13, TTK
Column: main.nxml-Table_1-Unnamed_2

Paper: PMC11683246
